Gene lists read by software from the paper's tables and supplementary files (Rummagene). Names were converted to human gene symbols, whatever the organism studied; row order is not kept.

Genes (22): MYO5A, CTNNAL1, PRAG1, RAB19, PCCA, OR51I2, PDLIM5, RYBP, PPP1R12B, TMEM243, WFIKKN2, PHPT1, ZNF286A, KLF15, FNBP1, TESC, LPP, FOXP1, SRRM2, NXN, ZNF287, ISOC2
Column: 41598_2024_Article_65605.nxml-Table_2-Gene_symbol

Genes (397): PPFIBP2, LOXL2, DUSP5, KIAA0319L, ATG16L2, RNF217, RIN2, CRTC2, LVRN, KCTD10, HDAC4, RBM20, SLC29A3, MICAL3, EAF2, SERTAD2, ADORA2A, ZCCHC14, CCN1, FOXJ1, CTSZ, LRP5, TRA2B, NLRC5, SEC31B, TSHZ3, TXNIP, F2RL3, TMT1A, SMAD3, MICOS10, RNF145, CDK2AP1, ACSBG1, ZMIZ1, SHQ1, PDZD2, FCRLA, PDIA6, CHD2, USP22, NFKBIE, ANK2, TBCD, KCTD5, PCOLCE2, TRPM5, AKAP1, CD81, KIRREL1, B3GNT7, XYLT1, INPP5B, ALDH2, PRSS23, PSTPIP1, SLC35E4, PRKAR2A, CPNE6, OTOF, HNRNPUL1, SH2B2, NOTCH1, APOBR, CPNE2, ERC2, PPP1R1C, TMCO4, IRS2, SEMA5A, MRC2, TIE1, SPIRE2, DENND2D, SEC14L2, UPF1, DOK2, TP73, SH3PXD2B, SMYD1, RASA3, SLC7A5, ADCY9, ZNF521, RHOU, DHCR24, ANGPT4, ZNF217, ACSL1, ZFR2, ADORA3, MYO5C, TRIO, ANXA4, MGAT4A, SERINC2, P4HB, CREB3L3, ARPP21, SMYD5, PKNOX2, MAP3K5, ATOH8, CD248, RAD51AP2, SCFD2, TNF, SND1, DPEP2, PRTFDC1, PDGFRB, MAN1C1, CCDC88B, ITGA11, SLC9A1, RALB, WNT10A, VANGL1, MAB21L3, CORO1A, AHDC1, RAPGEF5, STING1, G6PC1, PPP1R10, NFE2L1, RSAD2, SFRP2, CLOCK, SYNJ2, TTYH3, RBM47, SLC7A11, CHST11, JAK1, SUGCT, GPRIN3, IFT140, RAI1, BBS2, RARA, BHLHE40, ZAP70, MDGA2, GNA12, RORA, ANKRD33B, TAP1, TRPV2, BCL3, SFT2D3, DICER1, GALNT5, FOXK1, NACC2, SACS, DEDD2, SCAND3, MTARC1, PKHD1, JADE2, CAPN5, CLMP, CD5, ETV6, TGFB1, ANKRD11, LARS2, CIROZ, H2BC11, PEF1, NHERF1, ACTB, GMEB2, FAM193A, RIN3, SLC35D1, C19orf38, GAB2, DHRS13, ABHD18, VWA3B, DCAF5, POR, KLHL33, SKI, HECA, DENND3, ELOVL3, TERF2, XXYLT1, OR11G2, USP36, VPS25, PLBD1, ARL15, CDHR2, ICAM3, ACER3, BRDT, ATXN2, ROPN1L, ATG4D, MAN2A2, SYNPO, DKK4, TTC33, ATP10A, IGFBP6, CPSF6, TRIP6, ERGIC1, LGALS3BP, GPR15LG, VMP1, GET4, EFCC1, STK40, JAZF1, RAB13, IFI44L, SYNGAP1, DAPK2, CPSF4L, KLHL18, CREB3L1, CEBPE, WBP1L, RALGDS, SHB, PLCH1, TERF2IP, RGS10, ATXN7L1, SLAIN2, SOCS3, VAC14, SBNO2, IGFBP7, CCL26, RHOQ, OCSTAMP, ENTPD7, JARID2, PKN1, GOLIM4, UTRN, CORO1C, ERN1, TMEM63A, SELPLG, PTPRE, SERPINE3, CEP135, SLC43A2, LPCAT1, ZC3H12D, CDO1, RAPGEF1, BSCL2, FOXJ3, MOB1B, COX4I1, SASH1, ELMO1, TPST1, LCN8, THEM6, LETM1, TNS1, MAMDC2, DENND4B, CACNA2D3, NAV2, AIM2, PLXND1, PDZK1IP1, TRIM8, CCDC106, ARSG, RUBCN, EFCAB11, FOXK2, ZSCAN5B, PRDM11, PRR16, FAM107B, SAMD12, COL5A1, DCST2, PIK3C2B, SLC2A5, SLC60A1, CASKIN1, ASPSCR1, TMEM273, ZC3H3, MLLT1, BAHCC1, LMNB2, KCNJ5, CLEC16A, GRK3, ZFYVE21, STIMATE, ADARB2, STAT5B, GPR68, SLC12A8, PHGDH, MAP2K3, PRORP, SLC6A9, ADCY7, TPM4, SUCLG2, DDIT4, PLXDC1, VPS37C, GNAO1, FSD2, HS3ST5, BIK, SDCBP2, PACS1, ALPK3, ARIH2, PAFAH1B1, SBF1, CALHM1, SLC41A1, USP10, SLC45A4, AHRR, HTRA1, NUP37, UFM1, LIF, TSC22D4, FLI1, TBC1D24, FAM167B, PCGF5, SLIT1, SLC11A1, POLK, SLC35B1, MYLIP, WRAP73, ARHGAP1, KIF7, NOD2, KANK2, BCL9L, CD6, ANKRD28, FBXL4, SATB1, CDIP1, REEP4, UXS1, GARRE1, S100A2, DNAJC6, FOSL2, TECPR1, ACOX2, PNPO, PIK3AP1, LRIG1, KLF13, KAT6B, SLC16A14, RBM26, NFE2L3, ETS1, BTBD7, ZNF48, FAM53B, BTG2, ZNF474, LRP6, NSMCE1, TNXB, SLC43A1, BCL2L10, BMPR1A, CCDC88C, SRF, HK2, NPFFR1, S1PR1, ZNF710, ANXA1, AKAP10, CHD9, AOPEP
Column: 41598_2024_65605_MOESM2_ESM.xlsx-ST_9-Unnamed_1

Paper: PMC11199553
